Paper: PMC4820295
Gene lists read by software from the paper's tables and supplementary files (Rummagene). Names were converted to human gene symbols, whatever the organism studied; row order is not kept.

Column: v1.xml-Table_1-Gene_Symbol
Genes (10): TYMP, CHI3L1, C4B, IL21R, SLAMF8, SERPINA3, CIITA, TCIRG1, IL4I1, IFI30

Column: v1.xml-Table_2-Gene_Symbol
Genes (10): PCMT1, S1PR1, SCG3, SRP68, EIF4EBP2, RAB1A, CLK4, FBXW7, USP3, HSPA8
